Paper: PMC4021627
Gene lists read by software from the paper's tables and supplementary files (Rummagene). Names were converted to human gene symbols, whatever the organism studied; row order is not kept.

Column: 1128-2460-33-1.nxml--Clinical_phenotype
Caption: is associated with milder alleles of genes mutated in congenital forms with brain involvement (**Table 2**)  Autosomal recessive limb girdle muscular dystrophyNameCAPN3DYSFSGCGSGCASGCBSGCDTCAPTRIM32FKRPTTNPOMT1ANO5FKTNPOMT2POMGnT1DAG1PLEC1DESTRAPPC11GMPPBISPDGAALIMS2
Genes (7): CAV3, DES, DNAJB6, HNRNPDL, LMNA, MYOT, TNPO3

Column: 1128-2460-33-1.nxml--Unnamed_2
Genes (22): ANO5, CAPN3, CRPPA, DAG1, DES, DYSF, FKRP, FKTN, GAA, GMPPB, LIMS2, PLEC, POMT1, POMT2, SGCA, SGCB, SGCD, SGCG, TCAP, TRAPPC11, TRIM32, TTN
